Gene lists read by software from the paper's tables and supplementary files (Rummagene). Names were converted to human gene symbols, whatever the organism studied; row order is not kept.

Genes (46): ACSM3, AFF3, ANKRD28, ANO5, ANXA1, AOAH, AUTS2, BTD, CSF2RA, CSGALNACT1, DST, DTNA, FRMD4A, HDAC9, IGSF21, IL1RAP, INHBA, KLHL29, LMNA, LSAMP, MACC1, MAN1A1, MB21D2, MME, NAMPT, NAV2, NHSL1, NLRP3, PELI1, PID1, PLCB1, PPARG, PRKCH, PRKN, PSME4, RAB11FIP1, SLC22A23, SRGAP1, STK17B, SVIL, TANC2, TCOF1, TRHDE, TTC28, WDR49, ZBTB7C
Column: 12276_2023_1110_MOESM8_ESM.xlsx-Macrophage_Monocyte_nonCOVID19-Human_gene_symbol; 12276_2023_1110_MOESM8_ESM.xlsx-Macrophage_Monocyte_nonCOVID19-Human_Ensembl_gene_ID
Caption: the human single-cell transcriptomes and examined RDs of their respective mouse homologs (Supplementary Fig. **7**)  Supplementary Table 7

Genes (59): ABCA1, ACTB, ACTG1, ADAMTS2, APLP2, APOE, APOL6, ARPC5, ATP6V0C, B2M, C1QA, CD38, CD81, CDC50A, CEBPB, CTSB, CTSD, CTSS, CTSZ, CYBB, DYSF, EPSTI1, FCGR3A, FTL, GBP5, GRN, HLA-E, HMOX1, HSP90AA1, HSPA1A, HSPA1B, HSPH1, IFI30, JUND, KCTD12, LAMP1, LRRK2, MAFB, MGAT1, MT-CO2, NPC2, OAZ1, PDE4B, PKM, PSAP, RPS19, RPS28, S100A6, SCARB2, SLC39A8, SOD2, SPP1, STAT1, TAPBP, TMBIM6, TMSB10, TNS1, TPST1, TYMP
Column: 12276_2023_1110_MOESM8_ESM.xlsx-Macrophages_Monocytes_COVID-19-Human_gene_symbol
Caption: the human single-cell transcriptomes and examined RDs of their respective mouse homologs (Supplementary Fig. **7**)  Supplementary Table 7

Genes (52): ABCA1, ACTB, ACTG1, ADAMTS2, APLP2, APOE, APOL6, ARPC5, ATP6V0C, B2M, C1QA, CD38, CD81, CDC50A, CEBPB, CTSB, CTSS, CTSZ, CYBB, DYSF, EPSTI1, FCGR3A, GBP5, GRN, HMOX1, HSP90AA1, HSPH1, IFI30, JUND, KCTD12, LAMP1, LRRK2, MAFB, MGAT1, NPC2, OAZ1, PDE4B, PKM, PSAP, RPS19, RPS28, S100A6, SCARB2, SLC39A8, SPP1, STAT1, TAPBP, TMBIM6, TMSB10, TNS1, TPST1, TYMP
Column: 12276_2023_1110_MOESM8_ESM.xlsx-Macrophages_Monocytes_COVID-19-Human_Ensembl_gene_ID
Caption: the human single-cell transcriptomes and examined RDs of their respective mouse homologs (Supplementary Fig. **7**)  Supplementary Table 7

Genes (11): A2M, CD69, CRYBG1, DPYD, MT-CYB, MT-ND1, MT-ND2, MT-ND3, RPS6KA2, TSC22D3, TXNIP
Column: 12276_2023_1110_MOESM8_ESM.xlsx-CD4_T_cells_non-COVID-19-Human_gene_symbol
Caption: the human single-cell transcriptomes and examined RDs of their respective mouse homologs (Supplementary Fig. **7**)  Supplementary Table 7

Genes (7): A2M, CD69, CRYBG1, DPYD, RPS6KA2, TSC22D3, TXNIP
Column: 12276_2023_1110_MOESM8_ESM.xlsx-CD4_T_cells_non-COVID-19-Human_Ensembl_gene_ID
Caption: the human single-cell transcriptomes and examined RDs of their respective mouse homologs (Supplementary Fig. **7**)  Supplementary Table 7

Genes (39): ACTB, ACTG1, ACVR1, ASPM, ATP11A, ATP8B4, C12orf75, CD38, CENPE, CENPF, CENPP, CIT, DIAPH3, EIF4G3, EZH2, GSE1, HAVCR2, HSP90AA1, HSP90AB1, HSPA1A, HSPA8, HSPH1, JUND, KCNQ5, KNL1, LBH, MAST4, MELK, MKI67, NSD2, PDE4D, PLCG2, POLQ, RPSA, RRM2, SNX25, SPN, TACC1, TOP2A
Column: 12276_2023_1110_MOESM8_ESM.xlsx-CD4_T_cells_COVID-19-Human_gene_symbol
Caption: the human single-cell transcriptomes and examined RDs of their respective mouse homologs (Supplementary Fig. **7**)  Supplementary Table 7

Genes (38): ACTB, ACTG1, ACVR1, ASPM, ATP11A, ATP8B4, C12orf75, CD38, CENPE, CENPF, CENPP, CIT, DIAPH3, EIF4G3, EZH2, GSE1, HAVCR2, HSP90AA1, HSP90AB1, HSPA8, HSPH1, JUND, KCNQ5, KNL1, LBH, MAST4, MELK, MKI67, NSD2, PDE4D, PLCG2, POLQ, RPSA, RRM2, SNX25, SPN, TACC1, TOP2A
Column: 12276_2023_1110_MOESM8_ESM.xlsx-CD4_T_cells_COVID-19-Human_Ensembl_gene_ID
Caption: the human single-cell transcriptomes and examined RDs of their respective mouse homologs (Supplementary Fig. **7**)  Supplementary Table 7

Genes (5): A2M, HIP1, MT-CO2, MT-ND3, RESF1
Column: 12276_2023_1110_MOESM8_ESM.xlsx-CD8_T_cells_non-COVID-19-Human_gene_symbol
Caption: the human single-cell transcriptomes and examined RDs of their respective mouse homologs (Supplementary Fig. **7**)  Supplementary Table 7

Genes (44): ABTB3, ANK3, ARHGEF7, ATP1B3, AUTS2, B2M, CAMK4, CMIP, CNOT6L, CREM, DNAJB1, EXT1, EZR, FLNA, FOSL2, GRK5, HSP90AA1, HSP90AB1, HSPA1A, HSPA1B, HSPA8, HSPE1, HSPH1, IFI44L, LPCAT1, MCL1, NR4A2, PDE4D, PIK3R1, PPP1CB, PRKCE, PTGES3, PTPRM, QKI, RCOR1, SAMSN1, SNX25, TBL1X, TENT5C, USP36, VPS37B, XAF1, ZBTB16, ZSWIM6
Column: 12276_2023_1110_MOESM8_ESM.xlsx-CD8_T_cells_COVID-19-Human_gene_symbol
Caption: the human single-cell transcriptomes and examined RDs of their respective mouse homologs (Supplementary Fig. **7**)  Supplementary Table 7

Genes (41): ABTB3, ANK3, ARHGEF7, ATP1B3, AUTS2, B2M, CAMK4, CMIP, CNOT6L, CREM, DNAJB1, EXT1, EZR, FLNA, FOSL2, GRK5, HSP90AA1, HSP90AB1, HSPA8, HSPH1, IFI44L, LPCAT1, MCL1, NR4A2, PDE4D, PIK3R1, PPP1CB, PRKCE, PTGES3, PTPRM, QKI, RCOR1, SAMSN1, SNX25, TBL1X, TENT5C, USP36, VPS37B, XAF1, ZBTB16, ZSWIM6
Column: 12276_2023_1110_MOESM8_ESM.xlsx-CD8_T_cells_COVID-19-Human_Ensembl_gene_ID
Caption: the human single-cell transcriptomes and examined RDs of their respective mouse homologs (Supplementary Fig. **7**)  Supplementary Table 7

Genes (12): A2M, EVA1C, MT-ATP6, MT-CO1, MT-CO3, MT-CYB, MT-ND1, MT-ND3, MT-ND4, SGCD, SLC14A1, THEMIS
Column: 12276_2023_1110_MOESM8_ESM.xlsx-NK_cells_non-COVID-19-Human_gene_symbol
Caption: the human single-cell transcriptomes and examined RDs of their respective mouse homologs (Supplementary Fig. **7**)  Supplementary Table 7

Genes (24): AHI1, AREG, ATP11A, ATP1B3, BCL6, CD38, CD55, CMIP, DENND3, DOCK5, DOCK9, FOSL2, HSP90AA1, IRS2, PDE4D, SAMSN1, SIPA1L1, SLA2, SNX25, STK3, TACC1, USP9Y, UTY, VPS37B
Column: 12276_2023_1110_MOESM8_ESM.xlsx-NK_cells_COVID-19-Human_gene_symbol
Caption: the human single-cell transcriptomes and examined RDs of their respective mouse homologs (Supplementary Fig. **7**)  Supplementary Table 7

Genes (23): AHI1, AREG, ATP11A, ATP1B3, BCL6, CD38, CMIP, DENND3, DOCK5, DOCK9, FOSL2, HSP90AA1, IRS2, PDE4D, SAMSN1, SIPA1L1, SLA2, SNX25, STK3, TACC1, USP9Y, UTY, VPS37B
Column: 12276_2023_1110_MOESM8_ESM.xlsx-NK_cells_COVID-19-Human_Ensembl_gene_ID
Caption: the human single-cell transcriptomes and examined RDs of their respective mouse homologs (Supplementary Fig. **7**)  Supplementary Table 7

Genes (41): AFF2, CD22, CD69, CD74, CD96, COL19A1, EML6, ESR2, FOXO1, HIP1, HLA-DQB1, HLA-DRB1, IL4R, KANSL1L, LHFPL2, LPP, LRIG1, MAML3, MT-CO1, MT-CO3, MT-ND3, MT-ND4, MYBL1, MYO1E, PDGFD, PTK2, RAPGEF5, RASSF6, RFTN1, SAMD12, SFMBT1, SNED1, SORL1, SPRED2, SSBP2, STEAP1B, SYNE2, TTC28, WDPCP, ZNF608, ZNF804A
Column: 12276_2023_1110_MOESM8_ESM.xlsx-B_cells_non-COVID-19-Human_gene_symbol
Caption: the human single-cell transcriptomes and examined RDs of their respective mouse homologs (Supplementary Fig. **7**)  Supplementary Table 7

Genes (37): AFF2, CD22, CD69, CD74, CD96, COL19A1, EML6, ESR2, FOXO1, HIP1, HLA-DQB1, HLA-DRB1, IL4R, KANSL1L, LHFPL2, LPP, LRIG1, MAML3, MYBL1, MYO1E, PDGFD, PTK2, RAPGEF5, RASSF6, RFTN1, SAMD12, SFMBT1, SNED1, SORL1, SPRED2, SSBP2, STEAP1B, SYNE2, TTC28, WDPCP, ZNF608, ZNF804A
Column: 12276_2023_1110_MOESM8_ESM.xlsx-B_cells_non-COVID-19-Human_Ensembl_gene_ID
Caption: the human single-cell transcriptomes and examined RDs of their respective mouse homologs (Supplementary Fig. **7**)  Supplementary Table 7

Genes (15): ANK3, CSGALNACT1, GPHN, HSP90AA1, IGF1R, JAM3, JUND, LRRK2, MAST4, PRKX, RNF149, RTN4, SOX5, TFEC, TSC22D1
Column: 12276_2023_1110_MOESM8_ESM.xlsx-B_cells_COVID-19-Human_gene_symbol; 12276_2023_1110_MOESM8_ESM.xlsx-B_cells_COVID-19-Human_Ensembl_gene_ID
Caption: the human single-cell transcriptomes and examined RDs of their respective mouse homologs (Supplementary Fig. **7**)  Supplementary Table 7

Genes (100): ADGRE5, AGO4, AHNAK, ANKRD28, ANTXR2, AP3S1, ARHGAP18, ARID5B, ATP11B, BACH2, BCL2, BCL2L11, BLK, BTD, CADPS2, CAMK1D, CARMIL1, CAST, CBLB, CCND3, CCNL1, CD44, CD55, CELF2, CFAP54, COBLL1, CORO7, CREBRF, CROCC, CXCR4, CYB5R4, CYREN, DAB1, DAPK1, EIF2AK4, EML6, ESYT2, EZR, FAM13A, FBXL17, FGD4, FKBP5, FNBP1, FOSB, FOXP1, GAB2, GNG7, HMCES, INSR, KCNMA1, KLF2, KLF6, LMNA, LPP, MAML2, MAP4K4, MEI1, MERTK, NDUFAF6, NEDD9, NTNG1, OSBPL10, P4HA1, PARVB, PATJ, PELI1, PNPLA7, PRKAG2, PRKCA, PTK2B, PTPN1, RAB11FIP1, RAP1B, RASSF6, RGS1, SAT1, SESN1, SKAP1, SLC41A2, SLC7A5, SMAP2, SOX5, SRGN, TBC1D9, TBCEL, TEC, THEMIS2, TMEM140, TP53INP1, TPM4, TSC22D3, TTC28, TXNIP, UBC, UTY, UVRAG, VIM, YPEL5, ZBTB20, ZFP36L2
Column: 12276_2023_1110_MOESM8_ESM.xlsx-Plasma_cells_non-COVID-19-Human_gene_symbol
Caption: the human single-cell transcriptomes and examined RDs of their respective mouse homologs (Supplementary Fig. **7**)  Supplementary Table 7

Genes (99): ADGRE5, AGO4, AHNAK, ANKRD28, ANTXR2, AP3S1, ARHGAP18, ARID5B, ATP11B, BACH2, BCL2, BCL2L11, BLK, BTD, CADPS2, CAMK1D, CARMIL1, CAST, CBLB, CCND3, CCNL1, CD44, CELF2, CFAP54, COBLL1, CORO7, CREBRF, CROCC, CXCR4, CYB5R4, CYREN, DAB1, DAPK1, EIF2AK4, EML6, ESYT2, EZR, FAM13A, FBXL17, FGD4, FKBP5, FNBP1, FOSB, FOXP1, GAB2, GNG7, HMCES, INSR, KCNMA1, KLF2, KLF6, LMNA, LPP, MAML2, MAP4K4, MEI1, MERTK, NDUFAF6, NEDD9, NTNG1, OSBPL10, P4HA1, PARVB, PATJ, PELI1, PNPLA7, PRKAG2, PRKCA, PTK2B, PTPN1, RAB11FIP1, RAP1B, RASSF6, RGS1, SAT1, SESN1, SKAP1, SLC41A2, SLC7A5, SMAP2, SOX5, SRGN, TBC1D9, TBCEL, TEC, THEMIS2, TMEM140, TP53INP1, TPM4, TSC22D3, TTC28, TXNIP, UBC, UTY, UVRAG, VIM, YPEL5, ZBTB20, ZFP36L2
Column: 12276_2023_1110_MOESM8_ESM.xlsx-Plasma_cells_non-COVID-19-Human_Ensembl_gene_ID
Caption: the human single-cell transcriptomes and examined RDs of their respective mouse homologs (Supplementary Fig. **7**)  Supplementary Table 7

Genes (89): AAK1, ACTN4, ACVR1, ARHGAP11B, ARHGAP42, ASPM, ATP1B3, B2M, BCL2L1, BRCA1, BUB1, CALR, CCND2, CCR2, CD38, CDYL, CENPE, CENPP, CERS6, CHST15, CKAP4, DIAPH2, DIAPH3, EAF2, EEF1A1, EEF1G, EEF2, EIF4G3, HSP90AA1, HSP90AB1, HSP90B1, HSPA1A, HSPA1B, HSPA5, ITM2C, JCHAIN, KCNK6, KIF20B, KNL1, MACF1, MAST4, MELK, MKI67, MLEC, MT-CO2, MT-CO3, MT-ND5, MYDGF, PARPBP, POLQ, PPIB, PTEN, RACK1, RAPGEF6, RFC3, RNF145, RNF213, RPL13, RPL18, RPL3, RPL35, RPL37A, RPL6, RPL8, RPLP1, RPN2, RPS16, RPS18, RPS19, RPS2, RPS24, RPS28, RPS3, RPS4X, RPS6, RPS8, RPS9, RPSA, RRM2, SAMD9L, SDF2L1, SETBP1, SHCBP1, SMC4, SP140, TAPBP, TMED9, TOP2A, VRK1
Column: 12276_2023_1110_MOESM8_ESM.xlsx-Plasma_cells_COVID-19-Human_gene_symbol
Caption: the human single-cell transcriptomes and examined RDs of their respective mouse homologs (Supplementary Fig. **7**)  Supplementary Table 7

Genes (83): AAK1, ACTN4, ACVR1, ARHGAP11B, ARHGAP42, ASPM, ATP1B3, B2M, BCL2L1, BRCA1, BUB1, CALR, CCND2, CCR2, CD38, CDYL, CENPE, CENPP, CERS6, CHST15, CKAP4, DIAPH2, DIAPH3, EAF2, EEF1A1, EEF1G, EEF2, EIF4G3, HSP90AA1, HSP90AB1, HSP90B1, HSPA5, ITM2C, JCHAIN, KCNK6, KIF20B, KNL1, MACF1, MAST4, MELK, MKI67, MLEC, MYDGF, PARPBP, POLQ, PPIB, PTEN, RACK1, RAPGEF6, RFC3, RNF145, RNF213, RPL13, RPL18, RPL3, RPL37A, RPL6, RPL8, RPLP1, RPN2, RPS16, RPS18, RPS19, RPS2, RPS24, RPS28, RPS3, RPS4X, RPS6, RPS8, RPS9, RPSA, RRM2, SAMD9L, SDF2L1, SETBP1, SHCBP1, SMC4, SP140, TAPBP, TMED9, TOP2A, VRK1
Column: 12276_2023_1110_MOESM8_ESM.xlsx-Plasma_cells_COVID-19-Human_Ensembl_gene_ID
Caption: the human single-cell transcriptomes and examined RDs of their respective mouse homologs (Supplementary Fig. **7**)  Supplementary Table 7

Genes (30): ADGRE5, AGAP1, ANXA1, CACNA1H, CD44, CYP7B1, DMD, FKBP5, HPGD, KCNIP1, LMNA, MT-ATP6, MT-CO1, MT-ND1, MT-ND2, MT-ND3, MT-ND4, NFKB1, NRCAM, PLXNA4, RAB27B, SAMHD1, SCFD2, SORT1, TENM1, TNFAIP3, TNFRSF21, VIM, VMP1, VWC2
Column: 12276_2023_1110_MOESM8_ESM.xlsx-Mast_cells_non-COVID-19-Human_gene_symbol
Caption: the human single-cell transcriptomes and examined RDs of their respective mouse homologs (Supplementary Fig. **7**)  Supplementary Table 7

Genes (24): ADGRE5, AGAP1, ANXA1, CACNA1H, CD44, CYP7B1, DMD, FKBP5, HPGD, KCNIP1, LMNA, NFKB1, NRCAM, PLXNA4, RAB27B, SAMHD1, SCFD2, SORT1, TENM1, TNFAIP3, TNFRSF21, VIM, VMP1, VWC2
Column: 12276_2023_1110_MOESM8_ESM.xlsx-Mast_cells_non-COVID-19-Human_Ensembl_gene_ID
Caption: the human single-cell transcriptomes and examined RDs of their respective mouse homologs (Supplementary Fig. **7**)  Supplementary Table 7

Genes (28): AREG, ATP1B3, ATP8B4, B4GALT5, BANP, CREM, DUSP16, FMNL2, FOSL2, GALC, GPR65, IRS2, ITPKB, JARID2, MOB3B, MSI2, OSBPL6, PAG1, PDE4D, PDE8A, PDZD2, RANBP2, RASSF5, SESN3, SFMBT2, SLC7A5, STIM2, TCAIM
Column: 12276_2023_1110_MOESM8_ESM.xlsx-Mast_cells_COVID-19-Human_gene_symbol; 12276_2023_1110_MOESM8_ESM.xlsx-Mast_cells_COVID-19-Human_Ensembl_gene_ID
Caption: the human single-cell transcriptomes and examined RDs of their respective mouse homologs (Supplementary Fig. **7**)  Supplementary Table 7

Genes (53): ABCA1, ADGRF5, AKAP7, ANKRD1, ANKS1B, ANXA1, ATF7IP2, CAPN2, CAV1, CCN1, CHSY3, COL4A4, DIAPH3, ENTREP1, ERCC1, FOS, FOSB, GPM6A, IFT57, IGFBP7, JUN, KCNIP1, KCNT2, LDLRAD4, LIN7A, LRIG2, MAPK10, MBNL2, MYO16, NRG1, NTM, NTN4, P3H2, PHACTR2, PIP5K1B, PITPNC1, PLAC8, PTGS2, PTPRQ, RGCC, RGL1, RTKN2, S100A10, SEMA3E, SEMA4A, SLC1A1, ST6GALNAC5, SYN3, SYNE1, TGFBR2, VCL, VEPH1, ZFP36
Column: 12276_2023_1110_MOESM8_ESM.xlsx-AT1_cells_non-COVID-19-Human_gene_symbol; 12276_2023_1110_MOESM8_ESM.xlsx-AT1_cells_non-COVID-19-Human_Ensembl_gene_ID
Caption: the human single-cell transcriptomes and examined RDs of their respective mouse homologs (Supplementary Fig. **7**)  Supplementary Table 7

Genes (32): ADGRD1, ARHGAP42, ATP11A, ATP1B3, CCBE1, COL4A1, CPA6, DIP2C, EIF4G3, ESYT2, FOXJ3, GTF2IRD1, HSP90AA1, IFI44L, IGF2BP2, INTS6, JUND, LMTK2, LPL, LRRFIP1, NAMPT, PARD3, PDE4D, PER3, PTK2, RANBP9, SEPTIN9, SLC45A4, SLC6A6, SPIRE1, XAF1, ZSWIM6
Column: 12276_2023_1110_MOESM8_ESM.xlsx-AT1_cells_COVID-19-Human_gene_symbol; 12276_2023_1110_MOESM8_ESM.xlsx-AT1_cells_COVID-19-Human_Ensembl_gene_ID
Caption: the human single-cell transcriptomes and examined RDs of their respective mouse homologs (Supplementary Fig. **7**)  Supplementary Table 7

Genes (61): ADGRF5, AGBL4, ANKS1B, ATP10A, BMP1, C4BPA, CD36, CHST11, CNTLN, CNTN1, COL4A3, CTSH, DCC, DLGAP1, DOCK8, DUSP1, DUSP6, EGR1, FNIP2, FOS, FOSB, GPC5, HECW2, IL7, JUN, LHFPL6, LRP2BP, MACROD2, MAGI3, MCTP1, NFATC3, NFIA, NNMT, NPAS2, NTN4, P3H2, PLEKHG2, PLPP3, PREX2, PTGFR, PTPN13, RIPOR3, ROS1, SCAI, SDK1, SECISBP2L, SERPINA1, SFTPD, SHROOM3, SLC1A1, SLC22A3, SLC24A3, SNX25, SNX30, STEAP4, TBC1D4, TCOF1, TNC, VEPH1, ZBTB16, ZNF704
Column: 12276_2023_1110_MOESM8_ESM.xlsx-AT2_cells_non-COVID-19-Human_gene_symbol
Caption: the human single-cell transcriptomes and examined RDs of their respective mouse homologs (Supplementary Fig. **7**)  Supplementary Table 7

Genes (60): ADGRF5, AGBL4, ANKS1B, ATP10A, BMP1, C4BPA, CD36, CHST11, CNTLN, CNTN1, COL4A3, CTSH, DCC, DLGAP1, DOCK8, DUSP1, DUSP6, EGR1, FNIP2, FOS, FOSB, GPC5, HECW2, IL7, JUN, LHFPL6, LRP2BP, MACROD2, MAGI3, MCTP1, NFATC3, NFIA, NNMT, NPAS2, NTN4, P3H2, PLEKHG2, PLPP3, PREX2, PTGFR, PTPN13, RIPOR3, ROS1, SCAI, SDK1, SECISBP2L, SFTPD, SHROOM3, SLC1A1, SLC22A3, SLC24A3, SNX25, SNX30, STEAP4, TBC1D4, TCOF1, TNC, VEPH1, ZBTB16, ZNF704
Column: 12276_2023_1110_MOESM8_ESM.xlsx-AT2_cells_non-COVID-19-Human_Ensembl_gene_ID
Caption: the human single-cell transcriptomes and examined RDs of their respective mouse homologs (Supplementary Fig. **7**)  Supplementary Table 7

Genes (44): ADGRD1, ATP1B3, BHLHE40, CLIC5, CNN3, CTNNA1, DGKD, DRAM1, EPN2, ERO1A, ESYT2, GBE1, GTF2IRD1, GULP1, IGF2BP2, INSIG1, JUND, MSMO1, MT-ATP6, MT-CO1, MT-CO3, MT-CYB, MT-ND3, MTRR, MYH9, NDRG1, OSBPL3, P4HA1, PGK1, PITPNC1, PKM, PLOD2, RIMKLB, RNF145, SCEL, SIK3, TJP1, TNFAIP8, TNFSF10, TPT1, UBE2E1, USP13, USP9Y, UST
Column: 12276_2023_1110_MOESM8_ESM.xlsx-AT2_cells_COVID-19-Human_gene_symbol
Caption: the human single-cell transcriptomes and examined RDs of their respective mouse homologs (Supplementary Fig. **7**)  Supplementary Table 7

Genes (39): ADGRD1, ATP1B3, BHLHE40, CLIC5, CNN3, CTNNA1, DGKD, DRAM1, EPN2, ERO1A, ESYT2, GBE1, GTF2IRD1, GULP1, IGF2BP2, INSIG1, JUND, MSMO1, MTRR, MYH9, NDRG1, OSBPL3, P4HA1, PGK1, PITPNC1, PKM, PLOD2, RIMKLB, RNF145, SCEL, SIK3, TJP1, TNFAIP8, TNFSF10, TPT1, UBE2E1, USP13, USP9Y, UST
Column: 12276_2023_1110_MOESM8_ESM.xlsx-AT2_cells_COVID-19-Human_Ensembl_gene_ID
Caption: the human single-cell transcriptomes and examined RDs of their respective mouse homologs (Supplementary Fig. **7**)  Supplementary Table 7

Genes (8): HSP90AA1, HSPA1A, HSPH1, JUND, MT-CO2, MT-ND2, MT-ND5, PLCG2
Column: 12276_2023_1110_MOESM8_ESM.xlsx-Ciliated_cells_COVID-19-Human_gene_symbol
Caption: the human single-cell transcriptomes and examined RDs of their respective mouse homologs (Supplementary Fig. **7**)  Supplementary Table 7

Genes (42): ADAM28, ANXA1, ARHGAP42, ATF3, BDKRB2, CD55, CHST9, CP, DMD, DUSP1, EGR1, ELF3, ESRRG, EYA1, EZR, F3, FGF13, FOS, FOSB, FOXN3, GPRC5A, LMNA, MUC5AC, NAMPT, NBEA, NCKAP5, NR4A1, PDE7B, PDE8B, PER2, PLCL1, PRKCE, RAD51B, RFX2, RIMS1, SCGB1A1, SCGB3A1, SCNN1G, SDK1, SERPINB11, SGMS2, ZFP36
Column: 12276_2023_1110_MOESM8_ESM.xlsx-Club_cells_non-COVID-19-Human_gene_symbol
Caption: the human single-cell transcriptomes and examined RDs of their respective mouse homologs (Supplementary Fig. **7**)  Supplementary Table 7

Genes (41): ADAM28, ANXA1, ARHGAP42, ATF3, BDKRB2, CHST9, CP, DMD, DUSP1, EGR1, ELF3, ESRRG, EYA1, EZR, F3, FGF13, FOS, FOSB, FOXN3, GPRC5A, LMNA, MUC5AC, NAMPT, NBEA, NCKAP5, NR4A1, PDE7B, PDE8B, PER2, PLCL1, PRKCE, RAD51B, RFX2, RIMS1, SCGB1A1, SCGB3A1, SCNN1G, SDK1, SERPINB11, SGMS2, ZFP36
Column: 12276_2023_1110_MOESM8_ESM.xlsx-Club_cells_non-COVID-19-Human_Ensembl_gene_ID
Caption: the human single-cell transcriptomes and examined RDs of their respective mouse homologs (Supplementary Fig. **7**)  Supplementary Table 7

Genes (54): ABCA1, ACTB, ACTG1, ARPC1B, B2M, CD74, COL8A1, CTSD, DHCR24, EEF1A1, EEF2, FTL, HLA-E, HSP90AA1, HSP90AB1, LPCAT1, LRRK2, MT-CO2, NPC2, PKM, PLCG2, RPL13, RPL15, RPL18, RPL27A, RPL28, RPL3, RPL35, RPL37, RPL37A, RPL38, RPL8, RPLP1, RPS18, RPS19, RPS2, RPS24, RPS27, RPS28, RPS29, RPS3, RPS5, RPS6, RPS8, RPS9, RPSA, S100A6, SFN, SFTPA1, SFTPA2, SLC34A2, SOX4, TMEM163, TPT1
Column: 12276_2023_1110_MOESM8_ESM.xlsx-Club_cells_COVID-19-Human_gene_symbol
Caption: the human single-cell transcriptomes and examined RDs of their respective mouse homologs (Supplementary Fig. **7**)  Supplementary Table 7

Genes (48): ABCA1, ACTB, ACTG1, ARPC1B, B2M, CD74, COL8A1, DHCR24, EEF1A1, EEF2, HSP90AA1, HSP90AB1, LPCAT1, LRRK2, NPC2, PKM, PLCG2, RPL13, RPL15, RPL18, RPL27A, RPL28, RPL3, RPL37, RPL37A, RPL38, RPL8, RPLP1, RPS18, RPS19, RPS2, RPS24, RPS28, RPS29, RPS3, RPS5, RPS6, RPS8, RPS9, RPSA, S100A6, SFN, SFTPA1, SFTPA2, SLC34A2, SOX4, TMEM163, TPT1
Column: 12276_2023_1110_MOESM8_ESM.xlsx-Club_cells_COVID-19-Human_Ensembl_gene_ID
Caption: the human single-cell transcriptomes and examined RDs of their respective mouse homologs (Supplementary Fig. **7**)  Supplementary Table 7

Genes (49): ADGRF5, AFF3, ANKRD44, ANXA1, ATP2B4, CDK14, CMTM8, CYP3A5, EDA, EEPD1, EGFR, EMP1, ENTREP2, FAM107A, FGD4, FKBP5, FOS, FOSB, HPGD, IFT140, IL33R, ITPKC, KCNMB4, KHDRBS2, KIAA1217, LCP2, LHFPL6, LIFR, MEIS1, MT-ATP6, MT-ND1, MT-ND2, MT-ND3, NCALD, NCKAP5, NFATC2, OSMR, PAPSS2, PDK4, PRICKLE2, PTPRB, RFX2, ROBO4, SLC6A4, SOCS3, SPC25, STARD13, VIPR1, ZBTB16
Column: 12276_2023_1110_MOESM8_ESM.xlsx-Endothelial_cells_non-COVID-19-Human_gene_symbol
Caption: the human single-cell transcriptomes and examined RDs of their respective mouse homologs (Supplementary Fig. **7**)  Supplementary Table 7

Genes (44): ADGRF5, AFF3, ANKRD44, ANXA1, ATP2B4, CDK14, CMTM8, CYP3A5, EDA, EEPD1, EGFR, EMP1, ENTREP2, FAM107A, FGD4, FKBP5, FOS, FOSB, HPGD, IFT140, IL33R, ITPKC, KCNMB4, KHDRBS2, KIAA1217, LCP2, LHFPL6, LIFR, MEIS1, NCALD, NCKAP5, NFATC2, OSMR, PAPSS2, PDK4, PRICKLE2, PTPRB, RFX2, ROBO4, SLC6A4, SOCS3, SPC25, VIPR1, ZBTB16
Column: 12276_2023_1110_MOESM8_ESM.xlsx-Endothelial_cells_non-COVID-19-Human_Ensembl_gene_ID
Caption: the human single-cell transcriptomes and examined RDs of their respective mouse homologs (Supplementary Fig. **7**)  Supplementary Table 7

Genes (48): ACTN1, ADAM10, ATP1B3, B2M, CATSPERB, CCL21, CD9, CHST15, DOCK5, EBF1, EFNA5, F8, FLRT2, FLT1, GLIS3, HSP90AA1, HSP90AB1, HSPA1A, HSPA1B, HSPB1, HSPG2, HSPH1, IGFBP4, IQSEC1, ITGA9, LYN, MAF, MAN1A1, MMRN1, NDRG1, NR2F2, NRP2, P4HA1, PARD6G, PIEZO2, PPARG, PROX1, RNF145, RYR2, SEMA3A, SFMBT2, SH3PXD2B, SMAD1, SNX25, STOX2, TCIM, UBC, ZNF521
Column: 12276_2023_1110_MOESM8_ESM.xlsx-Endothelial_cells_COVID-19-Human_gene_symbol
Caption: the human single-cell transcriptomes and examined RDs of their respective mouse homologs (Supplementary Fig. **7**)  Supplementary Table 7

Genes (45): ACTN1, ADAM10, ATP1B3, B2M, CATSPERB, CD9, CHST15, DOCK5, EBF1, EFNA5, F8, FLRT2, FLT1, GLIS3, HSP90AA1, HSP90AB1, HSPB1, HSPG2, HSPH1, IGFBP4, IQSEC1, ITGA9, LYN, MAF, MAN1A1, MMRN1, NDRG1, NR2F2, NRP2, P4HA1, PARD6G, PIEZO2, PPARG, PROX1, RNF145, RYR2, SEMA3A, SFMBT2, SH3PXD2B, SMAD1, SNX25, STOX2, TCIM, UBC, ZNF521
Column: 12276_2023_1110_MOESM8_ESM.xlsx-Endothelial_cells_COVID-19-Human_Ensembl_gene_ID
Caption: the human single-cell transcriptomes and examined RDs of their respective mouse homologs (Supplementary Fig. **7**)  Supplementary Table 7

Genes (56): AASS, ADAMTSL3, ANK2, ANO3, ARHGAP6, ATP1B3, CACNA1D, CACNA2D3, CARMIL1, CCNL1, COL6A6, CREB5, CRISPLD2, CRY1, DMD, ELN, EMP1, ERCC1, FAT3, FHL1, FILIP1, FOS, FOSB, GRIA1, HPSE2, IQCN, ITPKC, KCTD16, LIMCH1, LMNA, MACF1, MACROD2, MAMDC2, MMP19, MYH10, MYH11, NCALD, NFATC1, NFATC2, PACSIN2, PER2, RAPGEF5, RFX2, ROBO2, SAMHD1, SCN7A, SERPINE1, SLC19A2, SLIT2, SORBS1, SORT1, SPSB1, SYN3, SYNE1, TACC1, ULK4
Column: 12276_2023_1110_MOESM8_ESM.xlsx-Mesenchymal_cells_non-COVID-19-Human_gene_symbol; 12276_2023_1110_MOESM8_ESM.xlsx-Mesenchymal_cells_non-COVID-19-Human_Ensembl_gene_ID
Caption: the human single-cell transcriptomes and examined RDs of their respective mouse homologs (Supplementary Fig. **7**)  Supplementary Table 7

Genes (112): A2M, ACTB, ACTG1, ADAM12, APP, B2M, BGN, BNIP3L, C1R, C1S, CAVIN1, CD63, CD81, CDC50A, CEBPB, CEBPD, CEMIP, CKAP4, CLU, COL1A1, COL1A2, COL3A1, COL5A1, COL6A1, COL6A2, COL6A3, CPD, CST3, CTHRC1, CXCL12, CYP1B1, DCN, EEF1A1, EEF1G, EEF2, EIF4G3, EMILIN1, FGF7, FN1, FTH1, FTL, GALNT15, GPX3, HSP90AA1, HSP90AB1, HSPA1A, HSPA1B, HSPB1, IFITM3, IGF1, IGFBP4, IL1R1, KIF26B, LAPTM4A, LUM, LXN, MARCKS, MGP, MMP14, MMP2, MT-CO2, MT-CO3, P4HA1, P4HB, PKM, PLCG2, PLIN2, PLOD2, PSAP, PTMS, RARRES1, RPL13, RPL15, RPL18, RPL27A, RPL28, RPL3, RPL35, RPL37, RPL37A, RPL8, RPLP1, RPS18, RPS19, RPS2, RPS24, RPS27, RPS28, RPS29, RPS3, RPS6, RPS9, RPSA, RUNX1, S100A6, SELENOP, SERPINH1, SLC40A1, SNED1, SOX4, SPARC, TIMP1, TIMP2, TMBIM6, TMSB10, TMT1A, TPT1, TSPAN5, TXNIP, UBC, VCAN, ZFP36L2
Column: 12276_2023_1110_MOESM8_ESM.xlsx-Mesenchymal_cells_COVID-19-Human_gene_symbol
Caption: the human single-cell transcriptomes and examined RDs of their respective mouse homologs (Supplementary Fig. **7**)  Supplementary Table 7

Genes (101): A2M, ACTB, ACTG1, ADAM12, APP, B2M, BGN, BNIP3L, CAVIN1, CD63, CD81, CDC50A, CEBPB, CEBPD, CEMIP, CKAP4, CLU, COL1A1, COL1A2, COL3A1, COL5A1, COL6A1, COL6A2, COL6A3, CPD, CTHRC1, CXCL12, CYP1B1, DCN, EEF1A1, EEF1G, EEF2, EIF4G3, EMILIN1, FGF7, FN1, FTH1, GALNT15, GPX3, HSP90AA1, HSP90AB1, HSPB1, IFITM3, IGF1, IGFBP4, IL1R1, KIF26B, LAPTM4A, LUM, LXN, MARCKS, MGP, MMP14, MMP2, P4HA1, P4HB, PKM, PLCG2, PLIN2, PLOD2, PSAP, PTMS, RARRES1, RPL13, RPL15, RPL18, RPL27A, RPL28, RPL3, RPL37, RPL37A, RPL8, RPLP1, RPS18, RPS19, RPS2, RPS24, RPS28, RPS29, RPS3, RPS6, RPS9, RPSA, RUNX1, S100A6, SELENOP, SERPINH1, SLC40A1, SNED1, SOX4, SPARC, TIMP1, TIMP2, TMBIM6, TMSB10, TPT1, TSPAN5, TXNIP, UBC, VCAN, ZFP36L2
Column: 12276_2023_1110_MOESM8_ESM.xlsx-Mesenchymal_cells_COVID-19-Human_Ensembl_gene_ID
Caption: the human single-cell transcriptomes and examined RDs of their respective mouse homologs (Supplementary Fig. **7**)  Supplementary Table 7

Paper: PMC10767024
